Paper: PMC6090200
Gene lists read by software from the paper's tables and supplementary files (Rummagene). Names were converted to human gene symbols, whatever the organism studied; row order is not kept.

Column: fphys-09-01094.nxml--Sirtuins
Caption: Table **1**  Main functional and metabolic properties of sirtuins in the heartSIRT1SIRT2SIRT3SIRT4SIRT5SIRT6SIRT7
Genes (7): SIRT5, SIRT6, SIRT7, SIRT3, SIRT4, SIRT2, SIRT1
